Paper: PMC9537226
Gene lists read by software from the paper's tables and supplementary files (Rummagene). Names were converted to human gene symbols, whatever the organism studied; row order is not kept.

Column: 43032_2022_910_MOESM1_ESM.xls-Supplemental_table_4-Unnamed_4
Caption: The clinical and demographic characteristics of each participant are displayed in Supplemental Table **1**  Supplementary file1 (XLS 1108 KB)
Genes (154): HNRNPA1, TAF15, RPS11, SRSF9, METAP2, AGO3, NPM1, POLR2G, CBX7, SRSF7, XPO5, XRCC6, LIN28A, WDR33, IGF2BP2, FUS, EIF4G2, TARBP2, RBM39, SNAI2, MATR3, FUBP3, RBM6, YWHAG, CPSF7, FXR2, AGO4, DKC1, NSUN2, CSTF2, EIF3D, SRSF1, MED12, PPIG, EZH2, RTCB, RBM15, QKI, HNRNPF, CSTF2T, SF3B4, U2AF2, TNRC6A, GRWD1, SLTM, TNRC6B, CPSF6, MOV10, TIAL1, RBFOX2, MED1, HNRNPUL1, NUDT21, DDX42, LARP4, DGCR8, ZC3H7B, CDC40, FAM120A, NCBP2, SERBP1, CPSF3, BCCIP, SUPV3L1, DIS3, FTO, SUZ12, EWSR1, UCHL5, DDX3X, ERAL1, GPKOW, NOL12, LIN28B, DDX24, FXR1, MTPAP, PCBP2, SMARCA4, BUD13, DDX6, XRN2, RC3H1, UPF1, SAFB2, HNRNPK, PPIL4, SUGP2, ACIN1, DDX54, EIF3G, RBM5, ZNF622, ELAVL2, AKAP8L, DDX59, TRA2A, SPPL3, KHSRP, FKBP4, AGGF1, HLTF, PRPF8, AGO1, NOLC1, LSM11, TNRC6C, PUS1, SF3B1, SLBP, SND1, DHX30, IGF2BP1, EIF4A3, GRSF1, FMR1, TARDBP, U2AF1, AGO2, HNRNPU, MBNL2, PUM2, RNMT, MBNL1, YTHDF1, DDX55, RBPMS, RPS3, SBDS, IGF2BP3, SMNDC1, PTBP1, LARP7, YTHDF2, SRSF2, HDAC9, GNL3, TP53, FASTKD4, RBM10, CPSF1, TIA1, CELF4, SF3A3, ILF3, RBM22, FBL, SSB, NKRF, CPSF4, ELAVL1, EIF3H, RBMX, ADAR
